Paper: PMC9054719
Gene lists read by software from the paper's tables and supplementary files (Rummagene). Names were converted to human gene symbols, whatever the organism studied; row order is not kept.

Column: RA-010-D0RA04028B.nxml--node1
Caption: the resulting proteins are ranked by interaction scores. Scores and rankings are shown in **Table 2**  PPI associated with NLRP3FKBP4CDC37MAP3K5UBCERBB2NR3C1AKT1STUB1RAF1TP53STIP1HSP90AB1NLRC4
Genes (11): AR, CASP1, FAF1, HIF1A, HSP90AA1, HSP90AB1, HSPA8, SUGT1, TP53, TXN, UBC

Column: RA-010-D0RA04028B.nxml--node2
Caption: the resulting proteins are ranked by interaction scores. Scores and rankings are shown in **Table 2**  PPI associated with NLRP3FKBP4CDC37MAP3K5UBCERBB2NR3C1AKT1STUB1RAF1TP53STIP1HSP90AB1NLRC4
Genes (13): AKT1, CDC37, ERBB2, FKBP4, HSP90AB1, MAP3K5, NLRC4, NR3C1, RAF1, STIP1, STUB1, TP53, UBC
